Gene lists read by software from the paper's tables and supplementary files (Rummagene). Names were converted to human gene symbols, whatever the organism studied; row order is not kept.

Genes (1773): A2ML1, A4GALT, AAAS, ABCB5, ABCC10, ABCF1, ABCG4, ABHD15, ABHD16B, ABI3, ABL2, ABT1, ABTB2, ACAD10, ACADM, ACADVL, ACBD5, ACHE, ACKR1, ACOT8, ACP5, ACP7, ACR, ACRBP, ACSM3, ACTG1, ACTG2, ACTMAP, ACTN3, ACTN4, ACTR10, ACTRT3, ADAD1, ADAM8, ADAMTS12, ADAMTSL1, ADAT3, ADCY3, ADGRB3, ADGRV1, ADRA1D, ADRA2B, AEN, AFF1, AFF2, AFG2A, AGAP2, AGBL3, AGFG2, AGO1, AGRN, AIDA, AIRE, AIRIM, AK5, AKAP3, AKAP4, AKAP8, AKAP8L, AKIP1, AKNA, ALDH9A1, ALG11, ALG13, ALKBH2, ALKBH5, ALKBH7, ALPL, AMIGO1, AMZ1, AMZ2, ANAPC1, ANAPC4, ANGPTL5, ANHX, ANKAR, ANKLE1, ANKMY1, ANKRD34A, ANKRD34B, ANKRD35, ANKRD37, ANKRD46, ANKRD52, ANKRD54, ANKRD60, ANKRD61, ANKRD66, ANKUB1, ANP32E, ANTXR2, AOPEP, AP1M2, AP1S1, AP2S1, AP4E1, AP4M1, AP5B1, APOA2, AQP8, ARAP1, ARHGAP44, ARHGEF17, ARHGEF2, ARK2N, ARL10, ARL2BP, ARMC12, ARMH2, ARNT, ARRDC5, ART1, ASB15, ASB16, ASB18, ASB4, ASPDH, ASTE1, ASTL, ATAD2, ATAT1, ATF1, ATF5, ATF7IP2, ATP10A, ATP11B, ATP12A, ATP13A1, ATP13A5, ATP1B2, ATP4A, ATP5F1A, ATP5MC1, ATP6AP1, ATP6V0C, ATP6V0E1, ATP8B4, ATP9B, ATXN2L, ATXN7L2, ATXN7L3, AXDND1, B3GALNT1, B3GALT6, B3GAT3, B4GALNT2, B4GALT3, B4GALT5, B4GAT1, BAALC, BAG2, BANK1, BASP1, BAZ1A, BBOF1, BBS12, BBS9, BCAR3, BCAS4, BCKDK, BCL2L11, BCL2L14, BCL3, BEND4, BHLHA15, BIN2, BIN3, BLTP1, BMP1, BMP2K, BMX, BNIPL, BPIFB4, BRAT1, BRD9, BRICD5, BRS3, BSCL2, BSN, BSND, BTBD18, BTBD7, BTLA, C10orf105, C10orf71, C10orf90, C11orf52, C11orf65, C11orf87, C12orf60, C16orf46, C16orf89, C18orf54, C19orf12, C19orf25, C1QTNF1, C1QTNF12, C1orf174, C1orf35, C1orf52, C20orf96, C22orf39, C2orf42, C2orf69, C6orf118, C7orf57, C8orf74, C9, CA1, CA13, CA6, CABP4, CACNA1I, CACNA2D4, CACNB3, CACNG7, CADPS, CAGE1, CALCOCO2, CALR3, CALU, CALY, CAMK2D, CAMTA2, CAND1, CAPN9, CAPNS1, CAPRIN2, CAPS2, CAPZA3, CASP10, CASP8, CASQ1, CATSPER3, CATSPERB, CBX4, CBY3, CC2D1A, CCAR2, CCBE1, CCDC110, CCDC112, CCDC124, CCDC127, CCDC134, CCDC138, CCDC14, CCDC148, CCDC150, CCDC158, CCDC160, CCDC169, CCDC171, CCDC191, CCDC27, CCDC38, CCDC42, CCDC57, CCDC60, CCDC62, CCDC63, CCDC68, CCDC69, CCDC81, CCDC82, CCDC87, CCDC89, CCDC97, CCIN, CCL5, CCN6, CCNA2, CCNB1, CCNB1IP1, CCNJL, CCS, CD101, CD164, CD180, CD2, CD22, CD226, CD247, CD248, CD2BP2, CD36, CD68, CD83, CD8A, CD96, CDA, CDC20B, CDC25C, CDC37, CDC42EP2, CDCA2, CDCA8, CDH23, CDH26, CDH3, CDIPT, CDK2, CDK2AP2, CDKL3, CDKN1C, CDPF1, CELF4, CELSR2, CEMIP2, CENPE, CENPH, CENPP, CEP170B, CEP192, CEP76, CERS2, CFAP100, CFAP119, CFAP126, CFAP157, CFAP184, CFAP20, CFAP210, CFAP263, CFAP276, CFAP45, CFAP46, CFAP52, CFAP53, CFAP68, CFAP69, CFAP73, CFAP95, CFAP96, CFAP97D1, CGN, CH25H, CHCHD5, CHCT1, CHD1, CHD3, CHIA, CHMP2A, CHST14, CIART, CIBAR2, CIMAP1A, CIMIP2A, CIMIP2C, CIMIP5, CIMIP6, CLASRP, CLDN14, CLDN4, CLDN7, CLDN8, CLHC1, CLK1, CLNK, CLPP, CLPS, CLPTM1, CMTM6, CMTR2, CNBD2, CNN1, CNNM3, CNOT11, CNOT12, CNPY1, CNST, CNTNAP2, COA4, COA5, COA8, COBL, COIL, COL11A1, COL1A1, COL2A1, COL4A4, COPS6, COPZ2, CORO1B, COX20, COX6B1, COX6C, COXFA4L3, CPAP, CPED1, CPLANE2, CRACR2A, CRLF2, CROCC, CSKMT, CSNK1G3, CSNK2B, CSPP1, CSRNP2, CTCFL, CTDNEP1, CTPS1, CTRC, CTSK, CTXN3, CUBN, CXCR6, CXXC4, CXorf58, CYB5D1, CYB5R4, CYP27C1, CYSLTR2, DAZAP2, DBF4, DCAF15, DCDC2B, DCDC2C, DCTN6, DDAH2, DDB2, DDIT3, DDIT4L, DDX21, DDX25, DDX39A, DDX52, DENND2B, DEUP1, DEXI, DGAT1, DGKA, DGUOK, DHX16, DHX58, DHX9, DIPK1A, DISC1, DLG2, DLG4, DLX3, DLX4, DLX5, DMAC1, DMAC2, DMBT1, DMRTA1, DMRTB1, DMTN, DMWD, DNAAF9, DNAH5, DNAH7, DNAI4, DNAJB1, DNAJB8, DNAJC22, DNAJC4, DNAJC5B, DNLZ, DNM3, DOC2B, DOCK7, DOCK8, DRC12, DRG1, DSN1, DTHD1, DUS2, DUSP16, DUSP23, DVL2, DYNC1LI2, DYNLRB2, DYNLT4, DYNLT5, DYRK1A, DYRK1B, DZIP1L, E2F2, EBI3, EBP, ECEL1, ECH1, ECSIT, ECT2, EEF1AKMT3, EEF1G, EFCAB11, EFCAB12, EFCAB9, EFCC1, EFHD1, EFR3B, EHD1, EIF1AD, EIF3A, EIF3M, EIF4A1, EIF4EBP2, ELF5, ELK4, ELL3, ELMOD3, EMC1, EMC8, EME2, EML1, EML3, EML5, EML6, EMP3, ENO3, ENOSF1, ENPP5, ENSA, ENTPD8, EPHA10, ERAP1, ERCC6L2, ERG28, ERICH6, ERMN, ERP27, ESCO2, ESPL1, ESPNL, ESYT1, ETFB, ETHE1, EVI5, EXD1, EXO5, EXOC4, EYA2, F11R, F3, FAM110A, FAM117A, FAM194C, FAM217A, FAM219B, FAM227A, FAM81B, FAM89B, FAN1, FANCI, FANK1, FARSA, FASTKD4, FASTKD5, FBF1, FBH1, FBLN2, FBLN7, FBXL3, FBXO10, FBXO16, FBXO24, FBXO36, FBXW9, FDPS, FER, FGF11, FGF17, FGF5, FIBP, FIGLA, FIGNL1, FKBP2, FKRP, FLACC1, FLOT1, FMO1, FMO3, FNDC11, FOSB, FOXB1, FOXF2, FOXM1, FOXRED1, FRMD8, FSAF1, FTSJ1, FUS, FXN, FXR2, FXYD1, FZD10, G6PD, GABPB2, GABRB1, GABRG3, GADD45A, GAL3ST4, GALNT5, GALNT8, GANAB, GAPDHS, GATAD2A, GATB, GCA, GCDH, GCK, GCLM, GCNT3, GDF11, GET3, GFAP, GGA2, GHR, GHRL, GIGYF1, GINS4, GIPC1, GJA5, GJB5, GJB7, GJE1, GKAP1, GKN1, GLMP, GLRX, GMCL1, GMFG, GMIP, GNA14, GNA15, GNG13, GNGT2, GNL1, GNPDA2, GOLPH3, GOLPH3L, GOLT1A, GP9, GPA33, GPANK1, GPD1, GPHA2, GPLD1, GPR108, GPR15, GPR153, GPR156, GPR179, GPR19, GPR22, GPR3, GPR37, GPR75, GPS2, GRAMD4, GRAP2, GREM1, GREM2, GRIN2B, GRIN2D, GRK1, GRM7, GRWD1, GRXCR2, GSC2, GSE1, GSR, GSX2, GTF2E2, GTF2F1, GTF2H4, GTPBP2, GTPBP3, GUCY1B1, GUCY2D, GULP1, H1-0, H2AC20, H2AC21, HACL2, HAPLN1, HAUS2, HDAC5, HDHD3, HECTD4, HELQ, HELT, HES5, HES7, HEYL, HHIPL2, HIBCH, HIGD1C, HINT1, HINT3, HIPK3, HJV, HLTF, HMGCS1, HNRNPLL, HOXA4, HOXB4, HOXB9, HOXC10, HOXC12, HOXC4, HOXC8, HOXC9, HOXD1, HPD, HPS5, HR, HRAS, HROB, HSD3B7, HSDL2, HSPA12B, HTD2, HYLS1, IAPP, ICE2, IDO1, IDO2, IFNGR2, IFT88, IGF2BP1, IGF2R, IGFBP7, IGFBPL1, IGSF10, IGSF22, IKBIP, IKBKG, IKZF4, IL12RB1, IL13RA1, IL17RB, IL1R2, IL1RAPL2, IL20, IL22RA2, IL23R, ILDR2, INAVA, INPPL1, INTS5, IPPK, IQCJ, IRX3, IRX5, ISG20L2, ISOC2, ITGA1, ITGA5, ITGAE, ITGB3BP, ITIH4, ITPRID1, ITPRIPL1, JAK3, JHY, JOSD2, JPH2, KANSL1L, KANSL3, KAT5, KAT8, KCMF1, KCNC4, KCNE3, KCNH3, KCNJ9, KCNK3, KCNN1, KCNN2, KCNU1, KCNV1, KCTD19, KDELR1, KHSRP, KIAA0408, KIAA1614, KIF13B, KIF1C, KIRREL1, KIZ, KLF13, KLF5, KLHDC7A, KLHL32, KLHL35, KLHL41, KMT2C, KNG1, KREMEN2, KRIT1, KRT23, KRT8, LAMA2, LAMA5, LAMC2, LAMTOR4, LAPTM4A, LAPTM4B, LATS2, LAYN, LCTL, LENG8, LETMD1, LFNG, LGI4, LIAS, LIN37, LINGO3, LIPH, LIPM, LIX1, LIX1L, LMF1, LMF2, LMNA, LNX2, LOXL1, LPAR2, LPIN3, LPXN, LRATD2, LRCH4, LRP2BP, LRRC10B, LRRC14, LRRC19, LRRC27, LRRC3, LRRC32, LRRC4, LRRC43, LRRC46, LRRC4B, LRRC55, LRRC71, LRRC72, LRRC74A, LRRC8E, LRRD1, LRRFIP1, LRRIQ4, LRRN4CL, LSM2, LSR, LTAP1, LURAP1L, LYSMD1, MAB21L1, MAB21L2, MAFB, MAFF, MAGI2, MAK, MAMDC4, MAN1A2, MANBAL, MANEAL, MAP10, MAP2K7, MAP3K11, MAP4K3, MAPK4, MAPK7, MAPT, MARCHF10, MARCKS, MARCKSL1, MARK2, MASP2, MASTL, MAT2A, MBD2, MBLAC1, MBOAT4, MCCC2, MCHR1, MCHR2, MCIDAS, MCL1, MCM7, MCPH1, MCRIP2, MDN1, MECP2, MED29, MED8, MEDAG, MEGF9, MEIOC, MEN1, MEP1B, MEPCE, METTL1, METTL15, METTL3, MEX3C, MEX3D, MFRP, MFSD6L, MGAT1, MGAT5, MGST2, MIA3, MICAL3, MICOS13, MIIP, MINDY1, MIP, MISO1, MISP, MLLT11, MLLT6, MMP17, MMRN2, MOK, MON1B, MORC2, MORC4, MORN1, MORN2, MPC2, MPDU1, MPP2, MPZ, MRAP2, MRI1, MRPL11, MRPL12, MRPL55, MRPS15, MRPS18B, MRPS21, MRPS30, MRPS34, MRTO4, MSL1, MT-ND4, MTA2, MTERF4, MTMR10, MTMR11, MTMR7, MUC15, MUS81, MVB12A, MYADML2, MYH10, MYH11, MYL11, MYL7, MYO18B, MYOZ3, N4BP2, NAA16, NAALAD2, NAE1, NAGK, NAGPA, NANOS2, NARS2, NAT9, NAV1, NAXE, NCAPD3, NCAPH, NCAPH2, NCOA1, NDC80, NDNF, NDST3, NDUFA3, NDUFAF8, NDUFB7, NEB, NECTIN4, NEDD4L, NEIL3, NEK10, NEK8, NEUROD6, NEUROG1, NEUROG3, NFAM1, NFE2L3, NFIX, NFKBIB, NFKBIE, NHERF4, NHLRC4, NIBAN3, NIM1K, NIPA1, NIPBL, NIT1, NKAIN1, NKPD1, NKX2-2, NKX3-2, NLGN2, NOCT, NOL6, NOP10, NPFFR2, NPHP4, NPHS1, NPM2, NPW, NQO1, NQO2, NR1I3, NRG1, NRGN, NRIP2, NRROS, NRXN2, NSUN7, NT5C, NT5E, NTN5, NUDT18, NUP205, NUP210L, NUP50, NWD1, NXNL1, NXPH3, NYAP1, OAZ3, OCIAD2, OCSTAMP, OLA1, OLIG2, OLIG3, OPN1SW, OR11L1, OR2AT4, OR4E2, OR5AS1, OR6B1, OR6Y1, ORMDL2, OSBP, OTUD3, OTUD7B, OTULINL, OVCH1, OVGP1, OVOL1, OXGR1, OXR1, P2RX7, PAF1, PAFAH1B2, PAIP2B, PAK4, PAQR3, PAQR4, PAQR5, PAQR6, PAQR9, PARP11, PARP12, PARP4, PARP8, PAX3, PBDC1, PC, PCF11, PCGF2, PCLO, PCNP, PCNX3, PCNX4, PCOLCE, PCSK5, PCSK9, PDCD11, PDCL2, PDE1B, PDE2A, PDIA4, PDS5A, PDZD9, PEA15, PECAM1, PEX11B, PEX11G, PEX6, PFDN5, PFKM, PFN3, PFN4, PGRMC2, PHACTR3, PHC3, PHF1, PHF23, PHOX2A, PHYHIP, PIAS3, PIERCE1, PIH1D2, PIK3C2G, PIM1, PIN1, PIP4K2C, PIP5K1A, PIP5KL1, PIR, PIRT, PIWIL2, PIWIL4, PKD2L2, PKDREJ, PKIA, PKMYT1, PKN1, PLA2G2E, PLA2G2F, PLAAT1, PLAC8L1, PLCB3, PLD1, PLD3, PLEKHG4B, PLEKHJ1, PLEKHO1, PLGRKT, PLOD3, PLPP5, PLXDC1, PNLIPRP3, PNPLA6, POGZ, POLA2, POLD2, POLE, POLG, POLI, POLR1H, POLR2A, POLR2F, POLR2G, POLR3C, POLR3D, POLR3G, POP7, POR, POU2AF1, POU2AF2, POU2AF3, POU3F4, POU4F2, POU4F3, POU6F1, PP2D1, PPIL6, PPOX, PPP1R10, PPP1R11, PPP1R12B, PPP1R14B, PPP1R1A, PPP1R37, PPP1R9B, PPP2CB, PPP4C, PPP5C, PRDM1, PRDM8, PRDX5, PRELID2, PRG4, PRKAB1, PRKCSH, PRKRA, PRLH, PROK1, PRP4K, PRPF19, PRPF3, PRPF31, PRPF38A, PRPF39, PRPF6, PRPH, PRR11, PRR15L, PRR22, PRR5, PRRC2B, PRSS54, PRSS8, PRUNE1, PSCA, PSMC4, PSMD14, PSMD8, PSMG3, PSPN, PSRC1, PTCRA, PTGES2, PTGIR, PTPN20, PTPRB, PTPRR, PTRH1, PTX4, PURG, PUS7, PXMP2, PYGM, PYGO2, PYM1, PYY, R3HDML, RAB11FIP5, RAB15, RAB23, RAB25, RAB27B, RAB3A, RAB3IL1, RAB42, RAB5B, RABEP2, RAD23A, RAG2, RANBP3L, RARA, RARB, RASA1, RASAL1, RASSF10, RASSF7, RBBP8NL, RBBP9, RBL2, RBM3, RBPMS, RCBTB1, RCE1, RCOR2, RCVRN, RDH5, REC114, RECK, REEP2, REEP4, RELA, RELB, RELT, REM1, REP15, RERGL, RETREG2, RFK, RFWD3, RFX1, RFX8, RGS13, RGS22, RGSL1, RHEBL1, RHOA, RHOG, RHOH, RIDA, RIIAD1, RLN3, RNASEH2A, RNASEK, RND1, RNF114, RNF115, RNF122, RNF144A, RNF167, RNF17, RNF183, RNF186, RNF223, RNF224, RNF26, RNF32, ROBO2, RP1, RPF1, RPGRIP1, RPL13A, RPL18, RPL28, RPL35A, RPP14, RPRD2, RPRM, RPS6KB2, RPS9, RSAD1, RSPH1, RSPH3, RSPH4A, RSRP1, RTCA, RTN3, RUFY2, RUSF1, RUVBL2, RWDD2B, RXFP3, S100A10, S100A5, S100P, S1PR3, SACK1D, SACK1G, SAMD4A, SAMD4B, SART1, SAXO1, SAXO4, SAXO5, SCARB1, SCARF1, SCLT1, SCNM1, SCYL1, SDHC, SDS, SEBOX, SEC13, SELE, SELENBP1, SEMA4A, SEMA4F, SEMA6C, SENP7, SEPHS2, SERPINB10, SERPINE1, SERTAD1, SESN3, SETD1A, SETDB1, SF1, SF3A2, SF3B2, SF3B3, SF3B4, SFXN2, SGCA, SH2D7, SH3RF2, SHCBP1L, SHISA6, SHISA8, SHISAL2A, SIGLEC1, SIM2, SIPA1L3, SIRAL2, SIRT2, SKA1, SKIC3, SLAMF8, SLC15A3, SLC16A9, SLC19A3, SLC22A6, SLC24A5, SLC25A13, SLC25A27, SLC25A31, SLC26A8, SLC27A1, SLC27A2, SLC29A3, SLC2A4, SLC30A3, SLC30A9, SLC35A5, SLC38A7, SLC3A2, SLC43A2, SLC44A2, SLC50A1, SLC5A10, SLC5A3, SLC5A5, SLC66A3, SLC8A2, SLFNL1, SLITRK6, SLU7, SMAD2, SMAD4, SMAD7, SMARCA4, SMARCC2, SMCO1, SMG1, SMG5, SMG9, SMIM15, SMPDL3A, SNAI2, SNAPC2, SNAPC4, SNRNP25, SNRNP70, SNRPA, SNRPD2, SNX11, SNX15, SNX31, SOCS7, SORCS2, SORT1, SOSTDC1, SOX1, SOX11, SOX30, SOX9, SP8, SPACA1, SPACA3, SPACA9, SPAG17, SPAG7, SPATA24, SPATA25, SPATA2L, SPATA4, SPATA9, SPATS2, SPICE1, SPIN1, SPIRE1, SPMAP1, SPMIP4, SPMIP5, SPMIP6, SPOCK2, SPRY3, SPTBN2, SPTSSA, SPTSSB, SRC, SSB, SSBP1, SSC4D, SSH3, SSUH2, ST8SIA3, STAG3, STAP1, STARD10, STARD7, STIP1, STK31, STK33, STMN1, STOML2, STOX1, STPG1, STPG2, STRAP, STRN4, STX11, STX12, STX1B, STX3, STX5, STXBP1, STYX, STYXL1, SUB1, SUCNR1, SUGP1, SULT1B1, SUMO2, SUN3, SUOX, SUPT16H, SUPT5H, SUPV3L1, SUV39H1, SV2A, SWI5, SYCE2, SYCN, SYCP2, SYN3, SYNE2, SYNE3, SYNGAP1, SYTL2, SYTL3, SYVN1, TAAR2, TAAR5, TAF10, TAF6, TAF6L, TAMALIN, TAPBPL, TAS1R1, TASL, TBC1D10C, TBC1D21, TBC1D25, TBC1D5, TBCB, TCF24, TCF7L1, TCFL5, TDRD1, TECR, TEKT5, TENM4, TEPSIN, TERB1, TERF2, TESPA1, TEX30, TEX50, TFIP11, TFPT, TGFB1I1, TGFB2, TGIF2, THAP6, THAP9, THOC6, THRSP, THUMPD1, THYN1, TIA1, TIGD3, TIGD4, TIMCC, TIMELESS, TIMM17B, TIMM29, TIMM50, TIMM8B, TIPE3, TLE4, TLN2, TM4SF1, TM9SF3, TMBIM1, TMBIM6, TMCC3, TMED1, TMED9, TMEM106A, TMEM106C, TMEM107, TMEM109, TMEM127, TMEM135, TMEM140, TMEM143, TMEM147, TMEM160, TMEM178A, TMEM179B, TMEM18, TMEM200B, TMEM222, TMEM223, TMEM25, TMEM250, TMEM52, TMEM54, TMEM61, TMEM67, TMEM71, TMEM79, TMEM80, TMEM81, TMEM82, TMPPE, TMTC3, TMUB2, TNFRSF11A, TNFRSF14, TNFRSF17, TNFRSF4, TNFRSF9, TNFSF14, TNN, TNNT2, TNPO2, TNRC6B, TNS2, TNS4, TOGARAM2, TOMM40, TOR1A, TOR1B, TOX3, TOX4, TP53, TPBGL, TPI1, TPPP2, TRAF3IP3, TRAPPC1, TRAPPC14, TRAPPC5, TRAPPC8, TRAPPC9, TREH, TRIM28, TRIM42, TRIM69, TRIM8, TRIQK, TRMT112, TRPT1, TSC1, TSC22D4, TSEN54, TSFM, TSGA10, TSNAXIP1, TSPAN31, TSSK3, TTC17, TTC21A, TTC22, TTC23L, TTC24, TTC27, TTC4, TTC5, TTC6, TTC9C, TTLL10, TTLL2, TTLL6, TTLL8, TTLL9, TTR, TUBA1B, TUBE1, TUFM, TXNDC16, TXNIP, TYRP1, U2AF2, UACA, UBALD2, UBAP2, UBE2B, UBE2D1, UBE2D3, UBE2R2, UBE2S, UBE2U, UBL5, UBXN1, UBXN11, UBXN7, UCN3, UCP2, UFC1, UGGT2, ULK4, UNC50, UNG, UPF3A, UPP2, USF1, USF2, USP21, USP39, USP45, USP50, UTS2, VAMP5, VAMP8, VAPA, VARS2, VDAC3, VIRMA, VPS25, VPS29, VPS45, VPS72, VPS9D1, VWA3A, VXN, WASF1, WASHC3, WASL, WBP2NL, WDFY3, WDR35, WDR4, WDR49, WDR62, WDR7, WDR74, WDR83, WDR83OS, WDR88, WHR1, WIZ, WNT2B, WRAP53, WRN, XAF1, XIRP2, XKR8, XRRA1, XYLT2, YBX2, YIF1A, YIF1B, YJEFN3, YJU2B, YKT6, YTHDC2, YTHDF1, ZBBX, ZBED1, ZBTB22, ZBTB3, ZBTB35, ZBTB39, ZBTB40, ZBTB41, ZBTB42, ZBTB9, ZC2HC1B, ZC3H18, ZC3H4, ZDHHC12, ZDHHC2, ZFPL1, ZFR, ZFTA, ZFTRAF1, ZFYVE26, ZFYVE28, ZIC5, ZMAT2, ZMYND15, ZNF407, ZNF408, ZNF507, ZNF526, ZNF532, ZNF541, ZNF628, ZNF638, ZNF76, ZNHIT1, ZNHIT2, ZNRF3, ZPBP, ZSWIM1, ZSWIM2, ZSWIM3, ZSWIM5
Column: 12864_2019_6131_MOESM3_ESM.xls-Supplemental_data_3a-Unnamed_1
Caption: galGal4 model [5, 19–22]. The majority of these cDNAs originated from a batch of 2**3**  Additional file 3. cDNA models described in [5, 20]

Paper: PMC6792250
